Source: Rummagene, which extracts columns of genes from supplementary tables. Genes are given as human symbols even where the study used another organism, and not in the table's order.

Genes (10): ACTR3B, ARAP2, CFHR1, DNAH17, HOXC10, RGS10, SAA1, SAA4, TEK, VCAM1
Column: fphar-15-1440985.nxml-TABLE_1-Unnamed_2

Genes (27): ALPL, ANXA9, CACNA2D3, CAV3, CDC25A, CHAF1A, CIP2A, CPLX4, ERC1, ETV7, HIP1, HP, MAP1A, MYO15A, NECAP2, NF1, OBI1, PAX9, PECR, PFDN1, PRKACB, PSRC1, RGS10, SLC25A25, TNRC18, VILL, ZAR1
Column: fphar-15-1440985.nxml-TABLE_2-Gene

Genes (26): ANXA9, CDC25A, CDC42BPB, CFAP36, CPLX4, EBNA1BP2, EFCAB3, ERC1, ETV7, G6PD, HIP1, IGFBP3, LCAT, LRG1, LVRN, MAGEA2, MLPH, MYO15A, NARS2, NLRP14, NNMT, SERPINA3, SIGLEC9, VILL, XRCC2, ZNF532
Column: fphar-15-1440985.nxml-TABLE_3-Unnamed_2

Genes (175): A1BG, A2M, ACAA2, ACTBL2, ACTG1, ACTR3B, ADCY9, ADIPOQ, AFM, AGR2, AGT, AHSG, AKAP13, AKAP9, ALB, ALDH1A1, ALPK2, ALPL, AMIGO2, AMPD3, ANAPC13, ANGPTL1, ANKRD36C, ANO1, ANO2, ANXA1, ANXA9, APOA1, APOA2, APOA4, APOB, APOC1, APOC2, APOC3, APOC4, APOD, APOE, APOF, APOH, APOL1, APOL3, APOM, ARAP2, ARL8B, ASCC3, ATRN, B2M, BAHCC1, BAZ2B, BIRC6, BMP10, BOD1L1, BTBD10, BTD, C1QA, C1QB, C1QBP, C1QC, C1R, C1RL, C1S, C2, C3, C4A, C4B, C4BPA, C4BPB, C5, C6, C7, C8A, C8B, C8G, C9, CA1, CA2, CAB39, CABP5, CALML3, CALML5, CALR, CAMKK1, CAMSAP2, CASP4, CAV3, CCDC121, CCDC150, CCDC85B, CD48, CD5L, CDC42EP4, CDRT15, CEBPG, CELA3B, CENPE, CENPF, CENPO, CENPS, CEP104, CEP164, CEP350, CEP85L, CEP89, CFAP36, CFB, CFD, CFH, CFHR1, CFHR2, CFHR3, CFHR5, CFI, CGN, CHAF1A, CHCHD5, CIAPIN1, CIB2, CLU, CNDP1, CNKSR3, CNOT8, COG6, COL12A1, COL1A1, COL22A1, COMP, COPS6, CORO2A, CP, CPAP, CPB2, CPLX4, CPN1, CPN2, CPT1A, CPT1B, CRP, CRYBB1, CSTF3, CTSG, F10, F12, F13B, F7, F9, GCNT1, GOT1, HAAO, LPA, LVRN, MAN2A1, MCC, MMP2, MORC2, MRPL22, MUTYH, NECAP2, OAS2, OGFOD2, ORM1, ORM2, PRG2, PRKAB2, PRKACB, RPS2, RPSA, SERPINA1, SERPINA3, SERPINA6, SERPINC1, SERPINF2, SLC25A25, STAG3, SYSRN, TEK
Column: Table2.pdf-0-Sample

Genes (153): ABCA12, CCDC88A, CST3, CUL4B, DACT1, DAO, DBH, DCAF4L1, DEF8, DHDDS, DIDO1, DIS3, DNAAF11, DNAH10, DNAH14, DNAH17, DNAH2, DNAH3, DNAH7, DNASE1L3, DPRX, DPYD, DST, DUOX1, DYDC2, DYNC1H1, ECM1, EFCAB3, EFEMP1, EHD4, EID1, EIF2S2, EIF4A3, EIF4B, EMC2, ENDOD1, EPHA5, ERC1, ETFBKMT, EXOC4, FAAH2, FAF2, FAH, FAN1, FBLN1, FBP1, FBXL6, FCN3, FETUB, FGA, FGB, FGG, FH, FN1, FSIP1, FTH1, FTL, FUBP1, G6PD, GAPDH, GAS7, GCC2, GFAP, GGTA1, GLYATL1, GLYATL2, GML, GNAS, GOLGA8J, GOLGA8O, GOLGB1, GPATCH8, GPX3, GPX5, GRHL2, GSDMC, GSN, GSPT2, GSTM2, HABP2, HARS1, HBA1, HBB, HBD, HBG1, HECW1, HGFAC, HIP1, HLA-DQB2, HOXC10, HOXC5, HOXC6, HP, HPR, HPX, HRG, HSP90AA1, HSPA5, HTATSF1, IBTK, ICAM2, IDO1, IGFALS, IGFBP3, IGLL5, IL1RAPL1, INTS11, INTS6L, IQCJ-SCHIP1, IREB2, ITFG2, ITGB1BP1, ITIH1, ITIH2, ITIH3, ITIH4, JCHAIN, KANSL3, KCNN4, KIF16B, KIF20B, KIF5C, KIN, KLHL25, KMT2A, KRT14, KRT16, KRT20, KRT4, KRT5, KRT6A, KRT6C, KRT77, KRT80, LGALS3BP, LIG4, METTL18, MST1, NKX3-2, POLE, POLM, PRIM1, RAD51D, SDR16C5, SERPINA4, SERPIND1, SMYD3, SOD3, SRCAP, TGIF1, TTK, UQCRC2, XRCC2
Column: Table2.pdf-1-Sample

Genes (170): ACSL5, ALDH6A1, AMBP, AMD1, ARHGAP10, ARHGEF17, ATP10B, ATP11A, CD14, CDC25A, CES1, CFP, CIP2A, CPVL, CROCC, DDX17, DDX20, DECR2, EBNA1BP2, F2, FAM3D, FCGR3A, FDXR, FKBP4, GALK2, GALNT15, GALNT17, GLE1, GPLD1, GRK7, GULP1, HOOK1, KIAA1328, KIF21B, KIF27, KL, KLKB1, KNG1, LBP, LCAT, LCP1, LGMN, LIAS, LIMCH1, LMNA, LRG1, LTF, LTO1, LUM, MAGEA12, MAGEA2, MAP1A, MAP2, MAP3K1, MAP3K15, MAP7D1, MAP9, MASP1, MBOAT2, MCRS1, MED11, MEIKIN, MEPE, MFAP4, MIGA2, MIMS1, MISO1, MLPH, MMS22L, MORN1, MYCBPAP, MYH15, MYH7B, MYL11, MYL12B, MYL5, MYOZ2, NADK2, NARS2, NCALD, NCS1, NCSTN, NEB, NF1, NLRP14, NME7, NNMT, NPS, NXN, NXPE2, OBI1, OBSCN, OLFM1, PAAF1, PADI6, PASK, PAX9, PCDHB6, PCIF1, PCLO, PECR, PF4, PFDN1, PFN1, PGLYRP2, PI16, PIBF1, PID1, PIK3C2B, PIK3CA, PIP4K2A, PIP4K2C, PKM, PLEC, PLEKHS1, PLG, PLGLB2, PLTP, PLXNB2, POMZP3, POTEE, PPBP, PPFIBP1, PPM1D, PPP1R12C, PRAMEF8, PRDX2, PRELID2, PRKCD, PRKCQ, PRORP, PRR15L, PSRC1, PTGDS, PTK2B, PTK6, PZP, QNG1, RABEP1, RASSF2, RB1CC1, RBL1, RBMX, RBP4, REX1BD, RGS10, RPS6KC1, RTTN, RYR3, S100A8, S100A9, S100B, SACS, SCEL, SERPINA10, SERPINA5, SERPINF1, SERPING1, SHOC1, SLFNL1, SOST, SOX15, STEAP4, SYNE2, TIMP1, USP9X, USP9Y, VNN1, ZGRF1, ZNFX1
Column: Table2.pdf-2-Sample

Genes (112): APCS, ASPSCR1, ATP6V1E1, AVPR2, AZGP1, C9orf153, CACNA2D3, CDC42BPB, CLEC3B, DPF1, ERN1, ETV7, FAM194C, FDFT1, GC, METTL6, MYO15A, MYO5B, PEPD, PON1, PROC, PROS1, PRSS2, SAA1, SAA2, SAA4, SASS6, SCRN2, SDHB, SELENOP, SEPTIN6, SERPINA7, SERPINB3, SERPINB9, SGSM1, SH2D6, SHBG, SIGLEC9, SIPA1L1, SMC1B, SMPX, SNX4, SOD1, SOD2, SPAG5, SPEF2, SPTBN2, SPTBN5, SRM, STRAP, SYMPK, TADA2A, TAOK1, TAOK3, TCF7L2, TCP11X1, TCP11X2, TEC, TEX52, TEX54, TF, TGFBI, THBS1, THSD4, TIGD4, TMDD1, TNRC18, TNRC6A, TNXB, TOR1A, TP63, TRPM1, TRPM6, TSC22D3, TSNARE1, TTC21B, TTN, TTR, TWNK, TXNDC15, TXNL1, TYMS, UBD, UBE4B, UBTD1, ULBP1, UNG, USP18, USP6NL, VASN, VCAM1, VGLL1, VILL, VPS13D, VTN, VWF, WASHC4, WDR31, WDR44, WDR48, WDR53, WDR87, WWTR1, ZAR1, ZC3H15, ZFHX3, ZNF211, ZNF300, ZNF34, ZNF484, ZNF532, ZNF844
Column: Table2.pdf-3-Sample

Genes (138): ABCA12, ACAA2, ACTBL2, ACTR3B, ADCY9, AGR2, AGT, AHSG, AKAP13, AKAP9, ALB, ALDH1A1, ALPL, AMIGO2, ANAPC13, ANO1, ANXA9, APOA1, APOA2, APOA4, APOC1, APOC2, APOC4, APOD, APOF, APOL3, APOM, ARAP2, ATRN, B2M, BIRC6, BTBD10, BTD, C1QA, C1QBP, C4A, C4BPA, C4BPB, C8A, C8G, CAB39, CABP5, CALR, CAMKK1, CAMSAP2, CAV3, CCDC121, CCDC150, CCDC88A, CD5L, CDRT15, CELA3B, CENPF, CEP350, CEP89, CFAP36, CFHR1, CFHR3, CGN, CHAF1A, CIAPIN1, CLU, CNDP1, COMP, CORO2A, CPAP, CPB2, CPLX4, CPT1A, CPT1B, CRP, CTSG, DEF8, DIS3, DNAH17, DNAH2, DNAH7, DYDC2, EFCAB3, EFEMP1, EID1, EIF2S2, EPHA5, ERC1, ETFBKMT, EXOC4, F10, F9, FAAH2, FAF2, FH, FSIP1, FTH1, FTL, G6PD, GFAP, GLYATL1, GPATCH8, GRHL2, GSDMC, GSN, GSPT2, GSTM2, HAAO, HGFAC, HIP1, HOXC10, HOXC5, HP, HPX, HRG, HSPA5, IBTK, IDO1, IGFALS, IGFBP3, INTS6L, ITGB1BP1, JCHAIN, KMT2A, LGALS3BP, LIG4, LPA, LVRN, MAN2A1, METTL18, NECAP2, PRKACB, SERPINA3, SERPINC1, SERPINF2, SLC25A25, STAG3, SYSRN, TEK, TGIF1, TTK, XRCC2
Column: Table3.pdf-0-MRPL22

Genes (141): ACSL5, ALDH6A1, AMD1, APCS, ARHGEF17, ATP11A, C9orf153, CACNA2D3, CDC25A, CDC42BPB, CIP2A, DDX17, DPF1, EBNA1BP2, ERN1, ETV7, F2, FAM194C, FKBP4, GALNT17, GC, ICAM2, IL1RAPL1, IQCJ-SCHIP1, ITIH2, KANSL3, KIAA1328, KIF20B, KIF21B, KIF5C, KLHL25, KRT20, KRT4, KRT5, KRT80, LCAT, LRG1, LUM, MAGEA2, MAP1A, MAP3K15, MAP7D1, METTL6, MIGA2, MLPH, MMS22L, MYH15, MYL11, MYO15A, NARS2, NF1, NLRP14, NME7, NNMT, NXN, NXPE2, OBI1, OBSCN, OLFM1, PAAF1, PADI6, PASK, PAX9, PCLO, PECR, PF4, PFDN1, PFN1, PID1, PIP4K2A, PIP4K2C, PLEKHS1, PLG, PLGLB2, PON1, PPBP, PPFIBP1, PPM1D, PPP1R12C, PRELID2, PROC, PSRC1, PTGDS, PZP, RBP4, RGS10, S100A9, SAA1, SAA2, SAA4, SCEL, SCRN2, SDHB, SEPTIN6, SERPINA4, SERPINA5, SH2D6, SHOC1, SIGLEC9, SLFNL1, SNX4, SOD2, SPTBN2, SPTBN5, SRM, STRAP, TADA2A, TAOK3, TCP11X1, TEC, THBS1, TNRC18, TNRC6A, TNXB, TSC22D3, TSNARE1, TTR, TWNK, TXNDC15, TXNL1, UBD, UBTD1, ULBP1, USP18, VASN, VCAM1, VGLL1, VILL, VNN1, VPS13D, VTN, VWF, WDR31, WDR53, WDR87, ZAR1, ZC3H15, ZNF211, ZNF300, ZNF532, ZNFX1
Column: Table3.pdf-1-ITIH1

Paper: PMC11403330
